Paper: PMC12031164
Source: Rummagene, which extracts columns of genes from supplementary tables. Genes are given as human symbols even where the study used another organism, and not in the table's order.

Column: vetsci-12-00309.nxml-Table_1-Unnamed_0; vetsci-12-00309.nxml-Table_2-Unnamed_0
Genes (5): C6, C5, C2, C4A, C3
